Paper: PMC8578656
Gene lists read by software from the paper's tables and supplementary files (Rummagene). Names were converted to human gene symbols, whatever the organism studied; row order is not kept.

Column: 41408_2021_570_MOESM2_ESM.docx-4-Gene
Caption: a consensus-based approach. Per gene P values were calculated combining the output of MutSigCV2 v3.**1**  supplementary tables
Genes (50): CREBBP CHID1 PON1 UBA2 NF1 PAX5 BTLA PTPN11 TCF3 NSD2 KMT2A BSN TP53 RAG2 IKZF1 IL7R TCF4 ABL1 TBL1XR1 CDKN2A MLLT3 CRLF2 AFF1 RUNX1 USP8 UBE2N EBF1 NRAS ZEB2 HLA-DRB5 SLC35G5 CTCF FLT3 CEBPA MLLT1 RBMX CEBPE BCR CEBPB PBX1 BTG1 RAG1 CDKN2B ETV6 SETD2 RB1 KRAS TBL1X JAK2 ERG

Column: 41408_2021_570_MOESM2_ESM.docx-5-Gene
Caption: a consensus-based approach. Per gene P values were calculated combining the output of MutSigCV2 v3.**1**  supplementary tables
Genes (22): JAK2 TBL1XR1 ETV6 FLT3 UBA2 USP8 PAX5 NF1 CTCF CREBBP TP53 NRAS KRAS ZEB2 PTPN11 IKZF1 IL7R SLC35G5 BSN KMT2D SETD2 NSD2

Column: 41408_2021_570_MOESM2_ESM.docx-7-Transcription_factor
Caption: a consensus-based approach. Per gene P values were calculated combining the output of MutSigCV2 v3.**1**  supplementary tables
Genes (14): GABPA RUNX3 NFIC TBX21 STAT4 RUNX1 SPI1 MEF2B TAL1 MAX BCL6 ATF2 MYB GATA3

Column: 41408_2021_570_MOESM2_ESM.docx-8-Gene
Caption: a consensus-based approach. Per gene P values were calculated combining the output of MutSigCV2 v3.**1**  supplementary tables
Genes (14): ZEB2 RB1 ETV6 TCF3 TP53 PBX1 IL7R CREBBP TBL1XR1 KRAS FLT3 NRAS PAG1 NF1

Column: 41408_2021_570_MOESM2_ESM.docx-9-Unnamed_0
Caption: a consensus-based approach. Per gene P values were calculated combining the output of MutSigCV2 v3.**1**  supplementary tables
Genes (5): KCNA2 DSC3 CLIC5 IGF2BP1 NOVA1
